Paper: PMC12351910 (part 4 of 5)
Gene lists read by software from the paper's tables and supplementary files (Rummagene). Names were converted to human gene symbols, whatever the organism studied; row order is not kept.

Column: 12864_2025_11944_MOESM10_ESM.xlsx-Pachytene-Gene_Name; 12864_2025_11944_MOESM10_ESM.xlsx-Pachytene-Symbol
Genes (1220): CPO, SSR1, FKBP6, CMIP, PNPLA3, PTPRC, PPAT, ORC5, RRM2, CPNE2, SLC26A4, STK31, CHST8, TAMM41, TMEM220, PAM, SLC38A9, ABITRAM, MSH6, SMC1B, C2CD4A, E2F1, WASHC2C, MRPS35, SH3BGRL, DNAJC9, CCSER2, ARL14EP, USP40, SMAD1, TDRD9, CRYBG1, GRK5, C9orf72, FBN1, THUMPD3, ARPC1A, DNAJC12, SFT2D1, HPF1, BORCS8, M1AP, HSPB8, ANKDD1A, MKNK1, CCDC90B, MYL12A, BCAS2, ZFX, ZNF438, RAMAC, EXD1, NSMCE2, RAPGEF4, KCTD20, EPHA5, SPTLC3, PITPNM3, RAD50, LURAP1L, MRPS17, CDK2AP1, METTL23, AP3M1, LYRM9, SKA3, HDDC2, DNAAF10, ACSS3, FANCD2, PTGR1, ACYP2, C14orf39, MRE11, SLC35A3, ACADL, NUP107, TOPAZ1, CAPZA2, NLGN1, SLBP, COL11A1, SPECC1L, PRDX4, CFAP43, PPP1CC, TRMT1L, BLCAP, CDK6, KDM2B, SRD5A2, DZIP1, SAE1, GPAT3, C1orf146, GATM, RPL22L1, LANCL1, ATIC, GNAI1, ATP6V1E1, SOCS4, NKX3-2, KIN, LGR5, EDRF1, SLC2A13, TTC3, METTL8, MYZAP, CRACDL, MIS18BP1, NUP210L, UMAD1, AGXT2, NEBL, BBS5, B3GLCT, DOCK4, AKR1B1, NBN, HSPA5, AP2S1, WDR5B, PDCL3, PATZ1, DNAJC18, TRAPPC12, SERPINE2, MBNL2, PTER, PPFIA1, ZC2HC1A, ZNF639, VPS4A, CAMLG, SEC23B, MTRES1, CALR, LAMP1, BMAL2, HACE1, HMGN4, TMTC2, PRIM2, RUNDC3B, NT5DC2, ITGB8, HAUS8, UEVLD, RAD9B, ANKRD29, PIK3R1, PTCD2, CYRIA, SLMAP, PARPBP, COL21A1, RAB3GAP1, ACMSD, IER3IP1, SLC44A5, DENND2B, SNX13, VPS13C, DUSP23, SGF29, GMNN, PDIA6, ATP5PO, MIS12, UGT1A1, ZAR1L, PDIA3, PIGBOS1, CYB5A, ANOS1, RCAN2, HAUS2, TMEM168, ANO10, POPDC1, LRRC8D, ABRACL, TRHDE, C1QTNF7, SLC39A6, UBR3, FBXO43, BCAS3, SLC12A4, CMC2, XK, MTUS1, LACTB2, RAB3IP, TMEM80, ING1, COL4A3, IQCB1, MGST1, EMP2, CAPS2, RALBP1, SLC27A6, ANP32A, CATSPERE, PCID2, SS18L1, CENPH, MAP3K15, RAD51B, CLGN, NTAN1, ANAPC7, GAD1, SLC7A9, MAPDA, CMC1, BCAP29, FTL, HIGD1C, MCRIP1, PLEKHF2, NRSN1, TMEM163, PREX1, MCM6, MEI4, CADPS2, MRAS, PSMG1, LTBP1, PAICS, POLE3, PDP2, C15orf61, TTLL12, LRRC28, SLC38A6, SHPK, KNTC1, SYCP1, TMEM50A, NEDD9, RAB9A, CBX3, COA7, METTL22, DYNC1LI1, PDE4D, RSPH14, AMACR, USP54, CLTA, ARHGAP17, GSAP, LSMEM1, FKBP4, NFATC1, FBLN1, POLR1C, SETD3, EYA2, VRK2, EEF2K, SORBS2, PIGP, SLC25A36, GPM6B, CA10, DYNLT2B, ZNF423, SH3BP5, GNPTG, PECR, COX5A, PTMA, FBXL2, CD99, GHR, PTPN12, C8orf76, UQCRQ, HSD17B12, MCM8, SMDT1, WDSUB1, MAP2K5, INTS9, TARS1, ATP2A2, SLC12A1, ARPP21, TUT4, HMCES, KSR1, BANP, DKK3, MRPS27, MEGF11, SNX10, PARN, COG6, OTUD4, MTFR1L, SRPRB, PSMD12, RARRES1, QTGAL, PHLDB1, ATR, DENND3, LRWD1, POLR2D, DDX25, SATB2, KARS1, GZF1, LGMN, COL4A6, TRMT11, UCHL1, DNAJA4, RAB4A, LDLRAD4, C1R, THNSL2, MAP3K4, NAE1, ARPC3, MED4, MBTPS1, TMEM185A, PAK1, ATP10D, NUBPL, EEF1D, CHP1, MRPL13, TMEM59, DISP2, QPCT, RBM14, OXR1, MND1, GABRD, DDX11, BZW1, UFL1, SNAPC1, COX19, SYTL2, VPS41, NMI, ARMC3, DSP, DUSP19, ASB3, ACKR2, ZNF326, MNT, GNB1, ROCK2, SULF2, SCML2, TRIP4, MRPS33, BEND6, LRP6, DNAJC10, CBX1, TIMM9, SLC31A1, CENPP, IL31RA, C11orf16, ZDHHC20, GJB6, KHDRBS1, TTC14, TTC32, ICE2, ANKRD42, TKTL1, DYNC2LI1, STAP1, AFTPH, TRPM1, RNF168, PSMA4, HMGCLL1, NKAIN3, SCN2A, SEPTIN6, NUP160, NVL, EGFL6, KBTBD13, RNF180, KLF13, UBL5, AASDHPPT, SH3D19, PIGN, ZYX, GCC2, CPNE8, C1QTNF4, MANF, ORC6, COMMD8, JMJD8, LAMP2, HAUS1, SLC25A17, POLR2L, LAMA3, SWT1, HEATR1, FYB1, GXYLT2, SNRPC, GTF3C3, BRIP1, GABPB2, RBPMS, TMEM216, RNASEK, HOMER1, TBCD, WIPI2, MADD, SKA2, EBNA1BP2, RUFY2, SEC11A, RDH14, CDC45, PTPN21, BARD1, ABL1, TRIP13, OMA1, LSM8, DEPDC7, TEX11, WASHC4, SKIC3, ATP5F1C, RAD54B, COA6, RMI1, TOMM7, HTATSF1, ITFG1, FUCA1, ATP5MC3, C19orf12, CDC14A, ERGIC2, TBCK, DEAF1, ANGEL2, TOMM40L, THSD4, RNASEH2B, MRPL27, TAX1BP1, TXNL1, CAP2, ACAP2, TMEM192, MSL3, WDR72, ELOVL6, METAP1D, NDUFB8, MRPS26, PRELID3A, HDAC8, TMTC4, NDUFV2, SYN2, SLC7A2, CHM, NUDT5, LNPK, QDPR, CENPK, POLA1, INTS12, MAJIN, C5orf15, DCLK2, PIWIL1, ARL14EPL, CCDC152, TMEM181, CRB2, TSPAN12, CST3, LRP2, MBOAT2, BRCA2, GEMIN5, SH3YL1, RFC2, GSTA3, GREB1L, PPP1R26, FAABTP, MESD, AHRR, SH3BGR, CSTPP1, TMEM117, NYAP2, KLF7, RIOX2, TDRD5, TXNRD2, ARPC2, RFTN1, GPALPP1, CALR3, DPY19L3, FAM162A, GATB, EXOG, TTC27, RIPOR3, SLF1, GNPTAB, CHCHD1, STRA8, IFT20, ZC3HAV1, TNFAIP8, FANCI, KIF3B, ZMYND11, BNIP3L, STAU1, DAD1, CCNY, HMG20A, TBCA, MOCS3, BEND4, CACYBP, RPGR, TYMS, ORC3, IFT25, WDR47, SLC25A40, TEX12, TATDN1, SLC35F4, MICAL2, PPFIBP2, SECISBP2L, DPY30, H2AZ1, RS1, TM2D2, NEK7, STAG1, DYNC1I1, TCP11L1, IL10RB, NUP155, SLC30A7, TES, IFT43, FDFT1, DIXDC1, MOB3B, ARHGEF28, DNAJC8, NDUFAF1, GSDME, MPHOSPH9, MYO3B, DENND1A, EYA1, FN3KRP, MTIF2, APELA, UQCC5, ETFRF1, PTPN1, EPB41L4B, ARHGAP5, COMMD9, MRPS10, SHQ1, GABARAPL2, MRPS22, CRIPT, FRY, SUGT1, SNW1, TIMP4, RIMBP2, SMAD2, DPF3, CABP5, RALGPS1, KCTD7, DCTN3, NMB, ATP5MC1, ANAPC4, MATN2, BBIP1, CIT, TRAK1, EPHA6, DDX4, DIP2B, PDHB, VAMP4, TDRD1, STN1, NAA16, FGD3, TOMM5, PPP2R5E, PSIP1, SMPD3, PDE1A, NCOA3, MRPL15, KLHL1, SNRPD1, NUTF2, DCLK3, ACOT13, SRP14, TANC1, CCDC82, ARF4, ANKRA2, TMEM100, VRK1, GPATCH11, MTBP, WARS2, SNRNP35, ATG12, HORMAD2, DDX31, SLC30A5, CCDC167, DUS4L, ARHGAP42, CHGB, EFL1, PLPP1, ZBTB38, ALDH1A2, ACTL6A, PEX13, RHBDL3, SLC23A2, ZNF518A, IFT74, SNRNP27, KIAA0753, ALG5, FANCC, DDX59, HMGB3, DCAF17, MCMDC2, CPEB1, CCDC83, GAPVD1, LYRM2, C10orf88, RNF11, ZWILCH, NDE1, ERCC5, ARPP19, EML6, WFS1, NPHP3, COQ9, RPP25L, SWI5, FHIP1A, DOCK2, METTL25, LIPC, INTU, VSNL1, NEK3, CRELD2, STRBP, COX15, MRPS9, EIF3B, FARSB, PNLDC1, ADARB1, FOXG1, ACER2, CD151, RNF8, CELF2, JAM2, EEF1AKMT2, KIFAP3, MEF2C, B4GALT3, TUB, ACAT1, TMEM14A, DHFR, AIMP1, UNC80, ANKRD46, ABCB11, EDARADD, SLC9D1, CYBB, ARHGEF3, TMEM164, NTPCR, SHOC1, PRKCZ, TUBGCP5, VAMP3, STRADA, DCTN5, ZCCHC17, WDR89, COMMD2, DMXL1, LRGUK, TENM1, SPAG1, HYOU1, TIAL1, TCTN2, NEDD4, GABRB3, SMYD2, NUDT15, ESD, RWDD4, NOX4, CXXC5, SELENOW, HSP90B1, DCX, DDTL, MSMO1, PSEN1, SNRPE, MTREX, NOC3L, HNRNPAB, FCHSD2, PRMT5, WDR1, AGTRAP, PRTFDC1, AFF3, OAZ2, SEC61A2, GLP2R, TNFRSF19, SCD5, PRKCI, PPARG, TMEM263, HYCC2, TRAPPC3, ZFPM2, ATG10, CGNL1, RAB11A, MMS22L, BTF3, MYO6, CBR3, UGT8, HNRNPM, ASPA, SRBD1, ARVCF, GNPAT, LRRC49, TSR3, KLF5, DHCR24, TPM1, LRRC45, IDUA, NLK, MRPL19, ZNF277, MICU1, DUSP3, NAV3, ECPAS, IGF2BP3, ERICH1, SLC13A5, STK17A, BID, PSMD10, NUDT9, APBB1IP, UBE2T, CDCA7L, MRC1, CTNNBIP1, DHCR7, CFAP410, CPT1A, CPNE4, ARL6IP1, BCL7A, ACOT12, PTPRM, THAP12, DBI, ACSBG1, RILPL1, SEC31A, ZNF536, UNG, MAEL, APOOL, PPM1G, BCL2L10, WDR7, PKIA, ATP6V1B2, CAST, GATD1, PGAP1, MFN2, RAD21L1, ECI2, TRPA1, ANXA11, XRCC4, MICOS13, RFC5, HMGB1, ITGB3BP, UFM1, RELN, MTG2, YBX3, ABCB7, PPIL4, RAB39B, CLOCK, CWC27, ZBTB35, PLS1, FTH1, SNX5, GRB14, DERA, KLHDC1, CACNB2, SPDL1, HCN1, HSF2BP, HMGB2, CYRIB, PHF14, TBC1D8, TWSG1, HFM1, HAGH, C8orf48, TRAPPC10, LDAF1, EPHA1, GJA8, DENR, COL4A4, ARHGAP10, FYN, RBM3, WDHD1, PEX10, PCNA, RAB3B, SLC38A11, NEK4, RSU1, COMT, DUT, PDCD4, SYNM, HABP4, POLK, INPP5K, ATP5ME, C18orf63, EFCAB14, MRPS14, CCDC117, AZIN1, MORC4, CDC123, MCF2L2, GNAZ, EMC2, CSRP2, CEP192, SHLD2, SCARB2, POLR2E, MATCAP2, EVC2, MAP3K19, GET1, RGS6, PLEKHA7, CCDC28A, MED12L, SMARCAL1, BCKDK, ARL1, SLC6A11, KCNE2, GTF2H5, SET, SOD2, SPSB2, TECPR2, HCCS, LMBR1, ST8SIA4, APMAP, BST1, TMEM144, PSMC6, EI24, RUFY3, REXO2, PGD, MRPS18A, RBBP8, BLOC1S2, SHTN1, PDS5A, CETN1, CRISPLD1, MCCC2, SLC26A8, CTNNB1, ELOC, ARHGAP18, IMP4, EPDR1, FBXO47, PEX5L, SVEP1, MXRA8, BRD9, PCM1, DMC1, RIDA, MRPL53, UCHL3, CTSV, FSD2, CPM, PHF21B, ATP7B, TTC13, ALG12, MTRFR, NDUFA1, PRTG, LEPR, NR2F2, SDF2L1, CFTR, DCN, CFAP97, HDAC11, TPRKB, NUP37, TXNRD1, RPAP2, SPTLC2, SYCE2, MAPRE2, SH3BP2, TANGO2, PTCD3, PSMC3IP, EMC8, VWA3A, GTSF1, DGKE, JAZF1, TRAPPC11, ORAI1, CTPS1, NOAZFP, SMAD3, LAMB4, ABCB10, SHISAL2A, TMED7, SNX29, RNF212, LUZP2, ADAD1, VAPB, CHMP2B, TBCE, MTAP, IQSEC1, SPATA22, TPD52, DNA2, MYO1C, TJP1, STX11, KIF2A, ANGPTL2, DNAJA1, TAF4B, SDHAF4, PFN2, AGTPBP1, PIGK, RBBP4, RGCC, ADAMTS17, TJP2, VIPR2, LZIC, CDC20B, UBE2F, CENPN, RCBTB2, TMOD3, ZDHHC17, PEBP1, PXK, TCTN3, S1PR1, PRPF8, NUBP1, MRPS21, MAP7D2, DYNLL2, MORF4L2, C12orf57, TRPM6, MRPL41, NOL10, TBC1D7, SKIL, CRCP, EVI5, CD47, UROD, AMOT, NBEAL1, CENPS, COL14A1, SLC22A15, MIPEP, GPLD1, IKZF1, ETNK1, LRCH1, PLCH2, TOPBP1, AKAP7, CNTRL, MID1IP1, PPP2R2C, SCN3A, PREPL, PDCD6IP, HEATR5A, ST8SIA5, FAM107B, FANCL, RBKS, ACTG1, PHKB, NT5C3A, ALG14, PGM2L1, TMEM109, DNAJB11, UCHL5, MCM2, NDUFAF5, CLTCL1, SLC25A12, TUBD1, GOLM2, OAZ1, MRPL48, GNL3, PLEKHG4, TMEM167A, ADAMTSL1, DHX33, ISOC1, MYO9B, SLC25A14, DHRS4, EPHB6, HINT2, C5, TSPAN13, MOV10L1, SIL1, POLD2, GIT2, XRCC5, BRCA1, SMIM13, SMC3, CNTD1, YRDC, ANKRD10, MVP, RDH11, TM6SF1, ERP29, ZNF521, PSMD14, REC114, PPM1E, CCDC112, PTPDC1, FAAP24, MYO1H, TXNL4A, BMERB1, H2AJ, NUDT1, TTC21B, C8orf34, GULP1, VPS39, TMEM38B, GABRA5, OSBPL3, RNF17, KYAT3, HDAC10, SECISBP2, ADGRA3, RPLP0, SPNS3, DNPEP, PLEKHA1, CRHR2, TMCO4, SEC61G, GSTCD, HORMAD1, SLC6A2, ELP4, CFAP74, PPFIA2, NOL8, RPA1, CBFB, HNRNPLL, KLC1, DCTD, ARL9, HIC2, RUVBL1, SPRYD7, ADAMTS20, TMEM67, CNGA3, BTBD8, ANKFN1, SLC25A5, SLC36A4, SEMA4D, ATP6V1G1, POLE4, PTPN13, GPN3, PPM1L, BPNT1, GABPB1, FNDC7, PI4KA, NICOL1, SAXO6, COPS4, IRS1, GOT2, HMGXB4, CCDC66, TERT, PHACTR2, KCTD10, SNX2, HELLS, SH3RF3, TEX9

Column: 12864_2025_11944_MOESM10_ESM.xlsx-Diplotene-Gene_Name; 12864_2025_11944_MOESM10_ESM.xlsx-Diplotene-Symbol
Genes (61): ORAI1, SERPINI1, PDZRN3, ERC2, TM6SF1, SCN2A, TMEM26, HIGD1C, ACOT9, TMEM132C, KBTBD13, NUP42, RYR3, AASDHPPT, GATAD1, STK17A, ZNF518A, PLS1, GCG, ACKR2, CD47, C2orf69, ASPA, VWA3A, SYTL2, PRIMPOL, TSPAN13, SYCE2, CRABP1, ARL14EPL, CENPS, CCDC152, INSC, MMEL1, STOM, VAMP2, MAP3K15, TMEM17, HSPA12A, SPO11, IL10RB, PTER, IRS1, LYAR, FGGY, SYCP1, BIRC5, C14orf39, BANK1, MAJIN, FAP, SPATA22, FMN1, FRZB, SERPINB6, KLF7, C1orf146, GATM, CDK3, PPP4R2, CCDC122

Column: 12864_2025_11944_MOESM10_ESM.xlsx-SPC7-Gene_Name; 12864_2025_11944_MOESM10_ESM.xlsx-SPC7-Symbol
Genes (596): EVI5, ZNF407, DKK2, PHACTR1, KLHL3, REV1, VAMP2, TRAF3, SBF2, PXYLP1, FMN1, PLCB4, SYCE2, PTPN14, CEP112, NR3C2, FNBP1L, PIGK, MT-ND2, HOMER3, KCNT2, SPHKAP, LRRFIP1, ERBIN, ZNF326, TRMT10A, CAPN6, MYH11, R3HDM1, ATXN7L1, ALK, LDLRAD3, MT-CYB, ANKH, SOX6, DENND1A, LDB3, PDE8A, INPP4B, PALS1, CSRNP3, ANK2, KCNJ5, RBP1, LYPD1, MEF2A, ZBTB10, SDK1, ZBTB21, MT-ND4, WASL, ISM1, POP1, PLEKHH1, RSL24D1, BMAL2, ARHGEF10, HIBADH, CCDC191, WASHC2C, SENP6, PKP4, PPP4R2, PRRC1, PRDM16, FAM20B, STIMATE, ARHGEF26, KBTBD13, CDC42SE2, HHIP, ARL14EPL, ANO10, DCX, PSPC1, NEK7, PTK2, UNC13C, PCNX2, PCSK5, PKN2, CENPE, TMEM17, GATM, HCN4, C11orf24, NAA35, GALNT9, SYCP1, TANK, EFCAB11, VPS13D, RAG2, FGGY, PPP2R5C, JAK2, ROCK2, CLCC1, GIT2, SLX4IP, SPOCK3, STXBP5L, KIF20B, PPP2R5D, ATP2B2, PLCB1, UBR3, EML5, C2CD5, ADGRL3, DNM3, POLN, SLC25A40, SLC6A11, SLIT3, TRIO, AVEN, DMXL1, ADCY6, AP3B1, PARD3B, MAP2, TAF2, FRZB, CARD11, SATB2, CTNNA2, MT-ND5, HECW2, AFG2A, TTC7B, PDZRN3, ATF7IP, SPATA22, SMS, GABRR3, GLCCI1, CDK13, STXBP3, WDR3, MYO9B, STAG2, WLS, PLEKHA5, ADH1C, MTUS1, GLI3, C4orf54, PHIP, C2orf69, MICAL3, RADX, CDH8, HFM1, DICER1, ERN1, GPR158, PTPRC, CLASP2, PSMG4, TENM2, COP1, CPS1, HIGD1C, BMERB1, ESYT2, FUT8, HECTD4, BRD10, ATG7, NCAPG2, DENND5A, DCLK1, COBLL1, DYTN, PARD3, ACACA, ROBO2, DBX2, OGDHL, HDAC9, BNC2, CHD4, PARP4, ENTREP2, PCDH11X, TET1, WDFY3, CTNNA3, CPEB3, SPOCK1, ODAD2, CADPS2, RHOBTB1, CHRM5, DLG1, IL6ST, PPP2R2D, ZNFX1, WDR75, IHO1, UNKL, CLSTN2, PRKD1, NR1D2, RYR3, NAA25, SNX13, TTC39A, DCK, SLC4A4, GNAZ, SEC24D, CHID1, CTTNBP2, LDB2, NAALADL2, MAGI2, DOCK1, SSBP2, TM6SF1, SMARCA2, SUPT3H, LIN28B, NRSN1, SCAF8, PRMT3, VAPB, LRP5, MT-CO1, TOLLIP, APP, NDE1, CLSTN1, MEIKIN, KPNA2, CAMK2D, ZNF804A, PEX14, SPAG16, CACHD1, SNX24, PER3, PLCE1, CASP8, ITPKA, UTRN, GOLPH3, NEO1, PAIP1, EDNRA, AMMECR1, KIF13A, CEP85, B3GNT5, TFDP2, KCTD18, HAUS3, QTMAN, ASPM, CDK6, SCN9A, FARS2, RNF180, DISP1, SPNS2, PIK3C2A, METTL8, APBA2, MYLK, CDK19, NREP, DNAH10, TMEM170B, CDCA2, ERBB4, TSPAN13, SGO1, ANKRD50, CYP27C1, ORAI1, GRK5, NAA16, MTR, STK39, GCG, CGA, ARHGEF1, TM9SF2, IQSEC1, DMXL2, SETD1A, DAB2IP, PIK3R3, RBMS1, ALG6, TSPAN5, CAPRIN2, NLRP3, MYBPC3, HRH1, NMNAT3, G6PC2, MAP7D2, PPP3CB, HGSNAT, UNC80, CAP2, BUB1B, SLC39A10, UHRF2, SLK, GLIS1, MCF2L2, LEKR1, EXO1, EML6, MOB2, GRAMD2B, KIF14, ABCC8, RHOF, NFIA, KIF26B, ELP4, PURG, ATXN10, GRIP2, ADD1, CORIN, JAG2, GPHN, PLOD1, CELF2, OSBPL5, PHACTR3, RPS6KC1, TOP2B, ATP1B3, NFATC3, USP54, MANBA, ADAMTS3, FSTL4, AGBL1, DOCK9, BEND5, ARID2, PTPRJ, SLC25A26, ADAMTS6, CENPI, MGA, MGAT5, SLC5A1, CPT1A, CA10, MSI1, PTPN3, NTM, FAM171A1, ERC2, NFKB1, MYCBP2, FIGN, MYO1E, GYG1, STKLD1, ACTN2, EIF2AK1, MMAA, ABTB2, LRP6, ST6GALNAC3, ZNF827, GLT1D1, RAI14, ABI2, MAP3K5, ZMYM2, SLC10A7, NCKAP1, TNRC6B, FILIP1, NR2F2, PALLD, PRDM15, DARS1, SMURF2, TTBK1, AKAP7, TMEM135, CNBP, UBE2K, TMEM132C, SLC40A1, KTN1, MPP7, NEK10, MMEL1, STS, SMIM8, FMNL2, JADE1, CPLANE1, MDH1B, SLC4A7, NT5C2, XRCC5, MRTFB, IFT81, MED13L, POMK, DENND4A, TRABD2B, GALNT18, NCAPD2, RORA, RNGTT, ADK, SH3RF1, GPA33, PDS5B, ARHGAP29, CDC73, AMPD3, KLC1, FAP, SPEF2, SCN11A, EHBP1, SYNJ2BP, GBE1, STOM, AMD1, TMEM26, SPTLC3, ADAM23, UNC5D, ZNF236, BCAR3, ZMYND11, GAB1, XYLT1, ARHGAP17, TRAK2, EPHA3, MBOAT2, CDC42BPA, STXBP4, CISD2, BRSK1, WTIP, COL17A1, CRPPA, LEMD3, CAB39L, SERPINI1, BICRAL, TTC29, FAR1, SAMD12, KLHL2, TRAK1, MICU3, PRKACB, KCNH1, NCOA2, FOCAD, TNFAIP6, PRSS12, UBE3C, LRRC7, SLF1, SYT14, TESMIN, PTPN4, WWC2, UST, CREB3L1, NRXN1, EEA1, QSER1, WWC3, CDH13, MAP3K7, HLCS, NCKAP5, SAP30, EIF4EBP3, GRIP1, SLC6A1, FBRSL1, ADAMTS17, PLEKHM3, PAPSS1, EBF2, DGKH, CUL5, NRCAM, PER2, GABPB1, CCDC18, CALCRL, ITGA6, RAPH1, COL11A1, IRS1, ACKR2, VCAN, BMPR1A, EPB41L4B, NET1, BMPR2, SCRN1, ARHGEF3, AKT3, GAK, NDST3, RSPH14, GAL, ESRRB, IFIH1, GART, COL9A1, DMRTB1, CERS6, MPDZ, SMC4, ARID5B, TRIM24, TRIM59, USP34, FHIT, METTL14, BIRC6, CASK, ARL8B, GNAQ, GRID1, TFPI, PLD5, PREX1, SKI, ASB5, GTF2F2, SUB1, PHLPP1, EZH2, ADAMTS2, FNBP1, NCAPG, CRLF3, JPH1, THSD4, DISP2, YAP1, ROCK1, GULP1, C14orf39, FNDC7, USP25, MECOM, REPS1, TRPM1, AAMDC, CNTNAP5, GPLD1, GNB1L, ADGRD1, TJP1, ASXL3, COL3A1, WBP4, PDE3B, CRABP1, NAV3, PDE7A, TRAFD1, SEMA6D, RUNDC3B, LRRC4C, MTTP, GSAP, RALGAPA1, PDGFRL, CPNE8, LARGE1, MLH3, KHDRBS3, LRRTM3, CDK3, ANAPC10, TTC28, MYL10, EFCAB7

Column: 12864_2025_11944_MOESM10_ESM.xlsx-RS-Gene_Name; 12864_2025_11944_MOESM10_ESM.xlsx-RS-Symbol
Genes (1670): STIM2, C17orf67, PIN1, ARID1B, FUT8, PIAS1, YBX1, RRM2B, UTRN, STRAP, SLC24A4, HSBP1, IBA57, NSD1, INCENP, LAMP5, ZC3H3, PLEKHA3, RANBP1, PRPF40A, TIMM21, CFAP45, MORN5, SPC25, TPM3, KDELR2, POFUT2, NECAP2, BRD10, IRF2, AKAP8L, PPP1R7, PDGFD, CCNA1, FAM221A, NDC1, CYP51A1, FASTKD1, UBE2Z, ARFGAP2, CDC7, SPSB1, PSMD3, BMAL1, RIOK2, KXD1, ADGRG2, RSPH1, PHIP, SIK2, CEP55, PUF60, ZNF451, COPG2, RANBP9, SNX12, RPS6KA5, CFAP36, TRAPPC2, CFAP144, SENP2, PRR5, EEIG2, DHX8, MCM3AP, CALD1, DNM1L, INTS13, VWC2L, DNAJC7, TMEM208, ZC2HC1B, RALGAPA1, DNAJB13, BSDC1, KIF21A, EGLN3, C4orf54, RCHY1, MRPL51, MACROH2A2, PLAA, TRABD, TSPAN7, TRANK1, HSPH1, RAE1, SDF2, KNL1, SPTAN1, HMBS, PTTG2, CCNK, EGFR, ETF1, XPA, NRCAM, CEP78, PPM1B, ARMH1, HSP90B1, NQO2, TXLNG, SMOC2, GAR1, GOLM1, AMH, DYNLT2, TIMM23B, FBXO21, MVB12A, BOD1L1, DNA2, CANT1, ACBD3, CEP19, CFAP57, NDUFS4, GTPBP10, COPS8, NSFL1C, CIB3, PRKAB2, UBE2U, HIPK2, NHS, KHDRBS3, CACNA1C, POLR1F, UBE2B, GOLIM4, RWDD1, LRRC61, AMN1, TOMM20, CENPT, UHMK1, ZC3H11D, PEAK1, ATG101, CLIC4, DRG1, ZC3H15, MGA, GK2, TNFRSF21, TBC1D4, SGCB, MAPK4, H3-5, TRMT13, RAMP2, SETBP1, RPS27L, YIPF1, UHRF1, BUB3, PER3, PLXNB2, CETN2, KIAA1217, RAPGEF6, BMPR2, RABEPK, GPD2, ABHD13, ACSL3, USP5, AMDHD2, GATA6, APP, SPATS2L, ARL6IP4, MIER3, AKAP10, DHX36, PPP2R5A, MORC1, HHAT, CEBPZOS, R3HDM1, MRPL36, SMG6, NR2F2, AGO4, PSMA5, IFFO1, PHYHIPL, PALS2, GRIP1, PDXP, PPM1D, PIEZO2, CENPQ, ENO1, MYH9, SPTBN1, EHD3, SETD5, NEXN, UPF3A, MAP3K7, PDHA2, ATP5PD, LSM1, MYH10, ADAMTS3, SLBP, SGSM2, STX18, DRC2, NFAT5, KLF12, IRAG1, MAP4K4, PENK, ZDHHC6, ZFYVE21, KATNA1, FAM185A, ENOX2, LAMB1, RWDD2B, RIC3, CNOT9, PLPBP, DNAI2, RLF, RANBP17, CASK, NOL9, PIGX, NELFCD, ADGRL2, SURF6, KAT14, NUFIP1, CENPX, NUDC, CEP164, LRP6, SOAT1, EIF5, PAK1IP1, DTX3L, PSMD2, ZC3H7A, C9orf85, TPR, SYT16, KDM5B, PPP3CA, ZNRF2, SLC25A48, GTF2A2, PRKN, PASK, LARP4B, SUCO, RREB1, ALDH18A1, ENTR1, GNG10, GCNT2, ARID4B, ODF2L, HDHD2, PRKCE, GPAT4, CNN3, HBP1, STYX, LRIG1, DCUN1D5, PGP, NARF, KLHDC8B, DNAAF2, RRS1, FUNDC1, PIM1, TMEM222, DLG1, PANK4, HACD2, ROBO1, AURKA, LPIN2, TMSB4X, GLIPR1L1, ENTPD4, RMDN1, RUNX1T1, ARHGEF26, MLLT3, CSRNP1, TARBP1, IAH1, UPF1, AGPAT2, ELF2, MCPH1, HS2ST1, MIMS1, CD82, ALKBH4, USP38, PSMG2, PDPK1, POLR2H, ARID3A, CNOT8, DERL3, GPATCH2L, CENPU, PDE10A, UBXN10, ANKRD12, NUCB2, TMCC1, PCMT1, CORIN, ARHGAP32, LZTFL1, HK3, CARMIL1, RAB33A, COIL, CD63, TPI1, RNF20, CKB, BPTF, CBY1, RBM7, FBRSL1, ZNF521, TCP1, MRPL54, USP48, SAP30, CIB2, RBM27, LIN9, NIFK, PMS1, ACTN1, SPECC1, ARHGAP19, SYCE3, TCTN1, NEMF, MEIG1, PRR11, RFX6, BAZ2B, MYF6, PFKP, MED19, ATAD2, SPEN, EIF2S2, SNRPF, RACGAP1, GFI1, SSX2IP, AKT3, ATXN7, LY6E, BNC2, GSPT2, TXNDC9, PCDH10, KIF23, RADX, SYNE3, ACAD9, FBXW7, BRD7, CFAP92, WDR36, CDKN3, C11orf91, LYSMD2, SSB, GNPDA2, AKAP13, DDIT4, CACNA1H, SMC5, TBC1D1, MBTD1, CSRP1, CHKA, SPOUT1, PTPN5, CCDC191, ATRX, TUSC3, CHID1, PSMC5, DMD, OSBPL1A, REV3L, MSRA, ATRNL1, KLHL10, MYOF, WAC, IMMP2L, SRSF4, HIRA, ABCC1, MPZL1, ATP6V0E1, ATP1B1, NUP35, BCL2, ACTB, KCNS3, MAGI1, AP1S1, PTPRD, PGS1, CACUL1, PRKD1, PTRH2, NDUFA5, ZFPM2, FZD3, DR1, DIS3L2, DEPDC7, BLTP1, AK9, CNPPD1, C7orf57, UBE2I, ADIPOR1, HIPK1, EIF2B2, PWP1, CIMIP3, CCDC61, STMN4, C17orf75, GSR, LDHA, KCNK7, KCTD9, MIA3, ATP11B, SMARCA5, DNAJB4, NDC80, GHR, MRPS25, HSPA2, FBXO9, MAP7D3, CAMTA1, MRPL47, BICD2, AFDN, SLC30A9, ARL5B, NDST3, BEND7, SERPINB6, UBE2J1, INTS1, MAML3, KRT17, SPAG17, HS6ST1, EIF4G2, AACS, MRPS12, SORBS2, TRIM42, ATP6V0B, BMP6, CDK11B, PRKCA, XKR4, ZFHX3, LARP1B, HNRNPU, LYST, DCBLD2, NUSAP1, DNAH12, WASF2, LHFPL1, TPM1, ATAD5, DNAJB9, RNF130, CDC37L1, MRPL44, PCMTD1, SNRPN, NENF, NATD1, BLOC1S6, RRP1B, ORMDL1, DYNC2I2, LRRN3, COQ8A, ZNF143, ANAPC5, TAGLN, C5orf34, PMPCA, DDX24, PBX1, BTD, CLMN, FBXL18, EPC1, DIAPH2, B3GNT5, MSRB3, PTPRM, NAT10, CDC26, PRIMPOL, MYO1E, ATXN1, BACE2, TMEM150C, HPX, ELAPOR1, LMTK2, TNFAIP8, DDHD2, SPCS3, STAB1, KLHL29, DNAJB2, PHF6, CFAP58, NRG4, AKTIP, ECT2, TTC29, MMD, SPOCK1, HMGCS1, CFAP298, JOSD1, PDCD7, UBALD1, TDRD7, CREB1, PELI3, DPCD, SMIM19, ACSS2, HSPBAP1, FEZ2, MFN1, KIF14, KNSTRN, B9D1, NOLC1, PDE12, FERMT1, HSF5, CCDC6, MYO18B, B4GALT6, CISD2, UBR7, ZNF609, PSAP, SYAP1, SSNA1, LDHB, TRIO, CDK1, PDE5A, PGRMC1, EPS15, COPS3, CHIC1, IFT46, NKAPL, DNAAF6, CDV3, TPX2, SMARCD3, MPP1, ALDH5A1, VAV3, PARS2, EIF4EBP3, ELOF1, CAPZB, AIF1L, PIK3IP1, GLE1, DNM3, UGCG, CFAP77, BCL2L10, LTN1, SCLT1, E2F8, DACH1, ZMAT5, DNAH1, ZBTB10, ALK, SLC4A4, TRERF1, CLK3, FGB, FCF1, ARL5A, ZC3H11A, SEC22A, SLC20A2, ZRSR2, MELK, SLC25A46, PRPF3, DNAH8, PRSS12, NELL2, CCNB1, DEPDC1, PLEKHG1, PAIP1, GOLGA1, PDCL2, PITX2, TMEM209, ATP6V1C1, SNX16, LMAN2, DNAH7, IP6K2, NDUFB4, NECTIN3, ATP1A1, RPAIN, PSPH, MED28, HYLS1, TMEM254, RNF38, ABLIM1, SMCHD1, COL4A2, EDNRA, HSPA4L, VAMP7, GRTP1, CKS1B, SMARCC1, FBXO31, SYNPO2, ALAD, NOB1, PSME3, BLZF1, EHBP1, PLCB1, DEGS1, COL3A1, FAM133B, ENTPD5, DNAH10, TOLLIP, MOB2, FAT1, RSPH4A, SAT1, DPH6, YPEL1, ANKRD50, WEE1, PRPF38B, GGNBP2, RIOK1, LARS2, PGM5, SRD5A1, CNTN1, CHMP3, DNAH17, ZHX1, MEIOC, PCDH9, ZMYM4, CEP44, FAM174C, ATP11A, SIRT2, MRPL35, TIMP3, ST6GAL1, SMARCA2, TTLL7, EBF1, MUL1, HGF, BLTP2, NDUFB6, FAM241A, UPF3B, LPCAT3, DCAF12L2, FYTTD1, B2M, DNAAF4, CKS2, GKAP1, WSB2, RAN, MPC2, COL5A1, ATP6V1D, RAD23B, TRIM36, MAEA, KCNH1, CKAP5, GNAI3, CLIP1, CATIP, NAV2, GRB10, TXNDC15, STOM, NUP188, SNIP1, NDUFS6, KIF13A, RSPH9, FAM184A, PDCD2, BAG1, PKDREJ, CCDC102B, PNRC1, CDKN2C, JUN, PPIG, NEBL, TACC2, UNC5C, COX7A2L, CAMKK1, HSPA13, PPM1H, ACBD7, BMI1, SASS6, SELENOF, MEAF6, ZNF462, MAPT, MYCBPAP, PECAM1, XPOT, CAVIN1, BRAT1, MSL2, SIAH2, C8orf88, NRBP1, KPNA4, BUB1, FXR1, TAF13, RBM10, LYAR, GOT1, MSN, PLXNB3, SLC35E2B, CYP46A1, ENPP4, CDCA4, NRAS, TAF10, ANK2, SDHAF4, RFX8, FAM76A, SASH1, PSMC2, WDR25, PRC1, ABCA1, RAC3, G6PC3, CEP43, DYNLRB2, ITGA9, ANKRD34B, WDR17, STK17B, CIMIP1, MAPRE3, DMAC2, CFAP44, MEIKIN, TEAD1, SPHKAP, RYK, DMXL2, SUZ12, APIP, TMEM35A, PI4K2B, LRP2BP, RNH1, NME7, STAMBPL1, LONRF2, UNC50, ROCK2, JPT1, MOB4, THSD7B, SULT1E1, HS6ST3, WIPI1, HSPA8, PACC1, H2AJ, MRPS23, PEF1, CROT, AKAP1, PPP2CB, ARG2, CKMT2, CCDC80, SEC11C, TMEM178B, RAPH1, TSPAN4, CDCA3, SLCO4C1, COL4A1, HTD2, KIF4B, MLF1, BRCA2, PACRG, FGF18, SVIP, RNF175, TMEM131, ALYREF, ANKRD13C, PIBF1, ECHDC3, ADD1, CCDC89, TMEM231, FAT3, BMF, RAP1GDS1, ZFYVE9, CKAP2, CNTNAP2, TRRAP, SLC22A5, CTNNA1, CLXN, RAB33B, SON, HPS6, THAP10, PXMP4, ANK3, SLC67A2, PSME3IP1, MAIP1, GPX3, IGFBP5, AFF2, NCBP1, FNDC3A, STARD13, MYBL1, MDM2, BUD23, CSNK2A2, CFD, DAP3, HSCB, RRP7A, HNRNPA1, NFE2L1, AFG3L2, YIPF3, EIF6, RAD21, EGFLAM, ERLIN1, SOX30, NUB1, RNASEH1, SUSD6, PAK5, IFITM5, NDUFA6, FBXO48, UBE2Q1, PFDN1, ABHD2, STK39, RICTOR, MYH11, ABCC9, CIAO1, THOC2, MRPL28, SPTY2D1, YEATS4, RAD54L2, BRAP, HACD1, BAZ1A, HDIP1, DNAAF10, IL17D, KATNB1, JAG1, DNAJB14, RASSF8, ZEB2, ANAPC2, EBF3, TMUB1, SEC13, WBP2NL, PLCB4, RCAN1, HYCC1, NT5C2, NOL7, RECQL5, FANCM, NIT2, BIRC5, UPP1, VDAC3, GPI, TSLIG3A, PDRG1, KDM3A, ZNF207, GHITM, MEI1, SENP1, DRAM1, ZNF217, BTG1, PDE3A, ACP2, TOGARAM1, DNAAF19, ERI1, LAMA4, RERG, TMEM50B, UFD1, STK11, AP3S1, REPS1, INTS11, NSMCE4A, PHLDB2, ATP13A3, UBE4A, NSL1, PHF13, MRPL10, DOCK1, WNK1, PABPC1, WDR45, MGME1, TPPP2, NEK2, EZR, FAM120A, CPAP, ESRRG, JADE1, GAPDH, ANKRD11, PMPCB, ELL2, NCOA1, TSC22D4, BUD13, SLC24A5, SMC4, PCBD2, SMC6, JPH1, EFEMP1, TGFBR3, NEGR1, ONECUT1, RNF149, ZNF598, LTAP1, ELP2, SLC25A16, TFDP1, CREBBP, UQCRB, NDUFAF3, AHSA1, OTUB1, PURG, SNRNP200, NDUFB3, DNAAF5, SKAP2, CMPK1, HERC4, IFRD1, TRAPPC6A, PTGES3L, TIPRL, PIMREG, SNX1, MELTF, PAN3, KAT7, UBXN4, CNOT10, ADGRL3, CCNH, SLC39A9, PTPRG, TMEM184C, PPIB, GREB1L, PRDM15, EPB41L2, NKRF, EPAS1, RABL3, MOSPD2, ABCF2, DIP2C, ARPC5L, IDH3B, PEX1, DPY30, RCN2, C1orf232, PWWP3B, TRMT9B, XRCC6, PABIR2, PPP1R12A, ADNP, NAALADL2, FNBP4, RPS6KA3, GPHN, ORC4, SDC2, C11orf97, TEKTIP1, GET4, TPK1, GALNT3, FKBP5, XBP1, SMC2, USP12, SDR42E2, CEP250, DNAJC17, TBC1D5, IDH3A, EXO1, SMOC1, PFN4, RBMS3, PMS2, SARAF, SH3PXD2A, NDFIP2, PPP6C, SUMO1, TMF1, HNRNPDL, SORCS2, WDR27, TBC1D14, RIMS2, HYDIN, RFX3, PCDH15, TXNL4B, PPP1R9A, LAP3, LGR5, ANLN, CTNNBL1, EIF5A2, LRIF1, PHPT1, SEPHS1, ACOT7, GNG4, RMDN3, RNFT1, PKN2, VPS11, KIF6, ODF1, ISCA2, ZMIZ1, PNN, YTHDC2, PREX2, PICK1, MRPS11, NCOA2, DLC1, PSME4, RNMT, DNALI1, BSG, UBFD1, HIVEP2, CAMK2D, LPP, DCAF6, TMEM53, TLE1, EFHB, SLIRP, GLRX5, NUDCD2, ANGPT2, ARFRP1, MTMR14, DACH2, DAZAP1, CENPA, ZNF407, FRRS1L, TOP2A, PSMB5, EMC6, FMR1NB, ITPKA, TEF, PHF10, AFG2B, CNNM2, CHMP5, RBM43, RNF141, TEKT5, PLCZ1, SYNE2, KPNA6, TCF7L2, KIAA0825, C2CD5, NRP1, GLI2, RBM15, MYL9, CCDC14, DIAPH3, GADD45G, ZC3H12A, FNTB, FBXO34, OAT, NFX1, BBS7, C2orf42, NFIL3, MOB3A, NAA15, KLHL21, SUMO3, AMPH, NEDD1, DNM1, DRC3, C22orf23, TLK1, FDX1, MACROH2A1, NFIA, SNRK, HSF2, SLC40A1, TLL2, MGAT4D, PEX3, SPATS2, KIF26B, ACYP1, RALA, PPP3R1, WBP4, KALRN, C7, SLK, PNPLA7, CAND2, AKAP12, PPIL2, DERL2, UPP2, WRAP73, ADCY6, TBPL1, H1-10, IPMK, POU2F1, LRRFIP1, PRRT1B, INPP4A, BTBD7, ADCY9, PTGDS, CDH8, PIH1D2, LYSMD1, SPG7, GMPS, ULK4, PRKAR2A, ASF1A, DESI1, YIF1B, MED20, CTDSPL, MYLK, TUBG1, SDE2, DNAI1, TIMM22, AMPD3, ARX, USP16, TRIM37, TEX2, CTBP1, PPCS, ABHD17B, SPARC, COX17, FKBP3, BASP1, HDDC3, SH3RF3, STRN, ALKBH1, PCGF3, PDAP1, IFT80, TASOR, AARSD1, TMC7, SPDYA, SLC25A25, UBE2D2, EIF2B1, DOCK9, YDJC, CD74, DNAJC28, DENND1B, STS, VPS18, NME6, ACTR10, DALRD3, TIMM13, RFXANK, FCHO2, SPCS1, CUL3, SLC25A24, PIGC, DYNC1H1, NFIB, AAAS, ASCC3, ALKBH5, PSD3, GNAQ, RAB8B, NSMCE1, NFU1, TMEM132B, NUF2, MPC1L, FYN, PDE7B, ABTB2, STMN1, LPCAT2, DHX38, LIG4, NAPEPLD, ATL2, COA3, DLGAP5, LBR, LITAF, NTMT1, GEMIN2, MIXL1, LRRC8B, YIPF4, ABTB1, TAAR9, CHPT1, AMD1, PEX14, CRIM1, STAMBP, CDC5L, ALG11, LIN52, NOVA1, EIF4B, HMMR, JKAMP, TMBIM1, SSBP2, CEP112, JAK2, COL4A6, ADRM1, PRKG1, POLQ, HSP90AA1, TSTD1, ELMO1, HOXB6, SPON1, RGL1, SGMS2, CCDC171, YOD1, VPS26A, ZNF608, CHAF1B, EPCAM, MAPKBP1, DCAF5, ARID3B, COQ2, SLC38A2, COQ5, CRYM, ARMC6, SLC25A6, DDX3X, IRF2BP2, MAML2, TMEM39B, HMBOX1, FMC1, SNAP29, HADH, CHD2, RSRP1, RNF19A, DCPH1, TRPS1, FAM13B, VCPKMT, IKZF5, PPP4R1, PCGF6, TMEM255A, TMEM138, ZMYND11, KIF3A, TCOF1, ORMDL2, COQ10A, RBBP8, DPP4, B3GAT2, EIF1, TADA2A, SARS1, LCA5L, BRD8, SPG21, SLC12A4, KIF20B, TCFL5, RBM3, ABRAXAS1, SSRP1, ATP6V1A, NUDCD3, PAM16, EPRS1, MTMR9, SLX4, ATG3, HAT1, ZBTB46, CA2, SMAD5, NSD2, METTL2B, KIF11, CPLANE2, HACD3, ANKRD40, TEKT1, CDC37, MAGI2, PGAM1, MAN1C1, EML4, NME9, UPB1, PTPRF, CCDC40, NR1D2, RBM18, CYP17A1, CNTLN, PCYT1A, PLCE1, RAC1, NPAS3, SGTB, MAN2A1, LBX2, NBEA, MRTFB, USP1, CLTRN, COX18, CENPM, CDKL5, ERCC4, SVIL, CENPF, NUP42, QSOX2, MCM10, PTPN2, PPHLN1, COQ10B, NEK9, REV1, ACTN2, ZEB1, TPD52L2, PARD3, POLR2I, CTPS2, PRR5L, BBX, REEP5, UQCRC1, QKI, IGFBP7, DHRS7B, MED29, CPSF3, LHFPL3, MEIS1, PKIG, CNOT11, NPC1, TRIM33, LARS1, L3MBTL2, P4HA1, INO80C, HYPK, LRRC52, FNBP1, AKIRIN2, C2orf76, NDUFAF8, PUDP, BBS12, CNOT4, PHTF1, TMEM170B, PRDM4, TPRG1L, POC1B, TMOD3, KLHDC2, MRPL18, MACO1, MTPN, SLC25A15, CHD1L, NUP50, CCDC25, GPS1, BBS9, FEN1, IKBIP, ACSL4, CHCHD7, TRPM3, VTA1, EIF4E, SEC22B, PPP3CB, COPS7B, CHSY3, LHX1, CFAP68, HENMT1, DIPK1A, FAM168A, MYCBP2, FAHD2A, VEZT, FBXO5, ROBO2, SEC14L1, UBN1, SRP19, SLC5A1, YAP1, GUCY1A2, GRP, TMEM120A, CCM2, FGFR1OP2, STX16, SERINC1, JMJD1C, MIEN1, PKNOX1, ZMYND12, GLT8D1, AP3S2, LRP8, CASC3, NCOA4, PDCD5, SPEF2, TRAF3, SLX4IP, NOP58, CDK19, HNRNPH3, SRRM1, ERCC3, BICC1, CEP70, BCLAF3, ARRDC3, HSD17B12, RTTN, SLC2A14, ZNF385D, PAFAH1B2, ITGAV, SIRT1, AUTS2, TMEM250, GPX1, PKLR, DSN1, OSBPL8, CDC20, MGAT5, APOA1, CAAP1, NDUFAF7, CDR2, CCNT2, CEP128, BRWD1, RAD51AP1, GSTO2, FAXDC2, MPHOSPH8, BORCS6, TRPC4AP, TRMT2A, CLNS1A, ISG20L2, DNAAF1, RNF10, CSRNP3, TCEA2, TUBB4B, FNTA, NDUFB5, SLC25A3, MAT2B, GINM1, TEKT2, ANKRD17, DLG5, FTH1, AK7, CYB561A3, OSGIN2, NAPA, MPPED2, TSPAN19, MBNL3, ACTG1, ZCCHC24, CCDC32, ARL4A, LACTB, CYLD, MARCHF11, HMGN1, SLC25A21, CELF4, NCKAP5, ARHGEF10, IFT122, VCPIP1, SLC4A7, CAMK1, CDIN1, XPR1, CCDC181, FOXN3, CKLF, CIAO2A, CFAP300, CD81, NDUFS1, CACNA2D1, SCAMP2, AK6, SUGCT, STX2, TRIM71, NCBP2, ERN1, EXT1, VMA12, NSMCE3, MRTO4, DUSP15, FBF1, ANKRD28, RBM34, ZNF367, CENPH
